Paper: PMC5635162
Source: Rummagene, which extracts columns of genes from supplementary tables. Genes are given as human symbols even where the study used another organism, and not in the table's order.

Column: MBO3-6-na-s003.xlsx-Sheet1-Unnamed_1
Caption: 27 genes.(Table S2). Sixty‐eight tRNAs representing all 20 amino acids were also found (Table **S3**)  Click here for additional data file
Genes (17): CAT CGA DOCK11 FBN2 GAA GCA GGCT GGT1 GLS GLYAT GUCY2C ITGA2B QPCT SFXN1 TBX1 TGM2 TSHZ1
